Paper: PMC9241446 (part 47 of 50)
Source: Rummagene, which extracts columns of genes from supplementary tables. Genes are given as human symbols even where the study used another organism, and not in the table's order.

Column: DataSheet_1.xlsx-Supplementary_file_1-Unnamed_639
Caption: R-packages limma (28) and clusterProfiler (29) respectively. The gene set libraries for GSEA ( **Supplementary File 1**)  Gene set library for GSEA  Click here for additional data file
Genes (9): SS18L2, ZNF746, LCE2D, MRTFA, UBA52, FOSL1, ZNF322, DUX4, BCOR

Column: DataSheet_1.xlsx-Supplementary_file_1-Unnamed_640
Caption: R-packages limma (28) and clusterProfiler (29) respectively. The gene set libraries for GSEA ( **Supplementary File 1**)  Gene set library for GSEA  Click here for additional data file
Genes (10): ZNF830, TNP1, GSN, LCE2A, ZNF831, IGF1R, SKIC8, CAV1, RUNX1, RREB1

Column: DataSheet_1.xlsx-Supplementary_file_1-Unnamed_641
Caption: R-packages limma (28) and clusterProfiler (29) respectively. The gene set libraries for GSEA ( **Supplementary File 1**)  Gene set library for GSEA  Click here for additional data file
Genes (10): GLS2, MRTFB, ZNF320, SPAG8, LCE2B, EBF3, CEBPA, TIAL1, UTP20, PRKD1

Column: DataSheet_1.xlsx-Supplementary_file_1-Unnamed_642
Caption: R-packages limma (28) and clusterProfiler (29) respectively. The gene set libraries for GSEA ( **Supplementary File 1**)  Gene set library for GSEA  Click here for additional data file
Genes (10): COP1, ZNF561, ZNF829, AQP1, HMGA2, IL6R, CHUK, RUNX3, HOXB4, HDAC5

Column: DataSheet_1.xlsx-Supplementary_file_1-Unnamed_643
Caption: R-packages limma (28) and clusterProfiler (29) respectively. The gene set libraries for GSEA ( **Supplementary File 1**)  Gene set library for GSEA  Click here for additional data file
Genes (10): ADGRG1, HOXB3, TLE1, NUCB1, MYOD1, APBB1, RUNX2, KLF5, CEBPB, NUAK2

Column: DataSheet_1.xlsx-Supplementary_file_1-Unnamed_644
Caption: R-packages limma (28) and clusterProfiler (29) respectively. The gene set libraries for GSEA ( **Supplementary File 1**)  Gene set library for GSEA  Click here for additional data file
Genes (9): KLF4, NOTUM, HDAC6, ETV1, H4C1, ARID2, PDCD10, USP3, APBB3

Column: DataSheet_1.xlsx-Supplementary_file_1-Unnamed_645
Caption: R-packages limma (28) and clusterProfiler (29) respectively. The gene set libraries for GSEA ( **Supplementary File 1**)  Gene set library for GSEA  Click here for additional data file
Genes (9): CHEK2, HDAC3, ETV2, RPS7, APBB2, NIF3L1, IVL, PRKD2, KLF2

Column: DataSheet_1.xlsx-Supplementary_file_1-Unnamed_646
Caption: R-packages limma (28) and clusterProfiler (29) respectively. The gene set libraries for GSEA ( **Supplementary File 1**)  Gene set library for GSEA  Click here for additional data file
Genes (10): KDM4C, MITF, BTRC, ABHD14B, PHLPP1, KARS1, HDAC4, HOXB2, ASXL2, APBB1

Column: DataSheet_1.xlsx-Supplementary_file_1-Unnamed_647
Caption: R-packages limma (28) and clusterProfiler (29) respectively. The gene set libraries for GSEA ( **Supplementary File 1**)  Gene set library for GSEA  Click here for additional data file
Genes (10): TFAM, VDR, CBFA2T3, HINFP, NTSR1, TNIP1, ASXL1, MMS19, WDR45B, HDAC1

Column: DataSheet_1.xlsx-Supplementary_file_1-Unnamed_648
Caption: R-packages limma (28) and clusterProfiler (29) respectively. The gene set libraries for GSEA ( **Supplementary File 1**)  Gene set library for GSEA  Click here for additional data file
Genes (10): TRERF1, HDAC2, APP, HOXB7, MYOCD, AAMDC, PHLPP2, HIC1, ETV3, KLF7

Column: DataSheet_1.xlsx-Supplementary_file_1-Unnamed_649
Caption: R-packages limma (28) and clusterProfiler (29) respectively. The gene set libraries for GSEA ( **Supplementary File 1**)  Gene set library for GSEA  Click here for additional data file
Genes (10): SERPINC1, AXIN2, FANK1, WBP2, CNOT7, CBFA2T2, SIAH1, HMGA1, TCP10L, PFKM

Column: DataSheet_1.xlsx-Supplementary_file_1-Unnamed_650
Caption: R-packages limma (28) and clusterProfiler (29) respectively. The gene set libraries for GSEA ( **Supplementary File 1**)  Gene set library for GSEA  Click here for additional data file
Genes (10): KLF6, CCL11, PEX2, SP100, PPP2R5C, INSR, ZNF816, HOXD3, CNOT8, HDAC9

Column: DataSheet_1.xlsx-Supplementary_file_1-Unnamed_651
Caption: R-packages limma (28) and clusterProfiler (29) respectively. The gene set libraries for GSEA ( **Supplementary File 1**)  Gene set library for GSEA  Click here for additional data file
Genes (10): ALOX12B, ETV4, ZNF814, KAT6B, HDAC8, GADD45B, ASXL3, CTBP2, CTDP1, IFNLR1

Column: DataSheet_1.xlsx-Supplementary_file_1-Unnamed_652
Caption: R-packages limma (28) and clusterProfiler (29) respectively. The gene set libraries for GSEA ( **Supplementary File 1**)  Gene set library for GSEA  Click here for additional data file
Genes (10): BMAL1, GCNT2, BCL10, GADD45A, EDNRB, ETV5, OPRM1, ZNF813, ADM2, UBA52

Column: DataSheet_1.xlsx-Supplementary_file_1-Unnamed_653
Caption: R-packages limma (28) and clusterProfiler (29) respectively. The gene set libraries for GSEA ( **Supplementary File 1**)  Gene set library for GSEA  Click here for additional data file
Genes (10): SSTR1, WDR43, SIM2, GDF1, CCDC62, ABRA, ZNF317, SIN3B, AFP, BMP7

Column: DataSheet_1.xlsx-Supplementary_file_1-Unnamed_654
Caption: R-packages limma (28) and clusterProfiler (29) respectively. The gene set libraries for GSEA ( **Supplementary File 1**)  Gene set library for GSEA  Click here for additional data file
Genes (8): SIN3A, PRKDC, RNF10, PDCD10, ETV6, PRSS23, RBAK, SIAH2

Column: DataSheet_1.xlsx-Supplementary_file_1-Unnamed_655
Caption: R-packages limma (28) and clusterProfiler (29) respectively. The gene set libraries for GSEA ( **Supplementary File 1**)  Gene set library for GSEA  Click here for additional data file
Genes (10): ACVR2B, PHEX, CEBPA, SIM1, MYSM1, INSL6, GDF3, CHEK2, SSTR2, ADTRP

Column: DataSheet_1.xlsx-Supplementary_file_1-Unnamed_656
Caption: R-packages limma (28) and clusterProfiler (29) respectively. The gene set libraries for GSEA ( **Supplementary File 1**)  Gene set library for GSEA  Click here for additional data file
Genes (10): MAGED1, ELK1, ERP29, RUNX3, GADD45G, HDAC5, HMGA1, PDF, APBB1, ACVR2A

Column: DataSheet_1.xlsx-Supplementary_file_1-Unnamed_657
Caption: R-packages limma (28) and clusterProfiler (29) respectively. The gene set libraries for GSEA ( **Supplementary File 1**)  Gene set library for GSEA  Click here for additional data file
Genes (10): BMP6, PF4, SSTR3, GDF2, UBAP2L, LCE3D, HIF1A, CASZ1, CEBPB, PML

Column: DataSheet_1.xlsx-Supplementary_file_1-Unnamed_658
Caption: R-packages limma (28) and clusterProfiler (29) respectively. The gene set libraries for GSEA ( **Supplementary File 1**)  Gene set library for GSEA  Click here for additional data file
Genes (10): LCE3E, HABP4, ELK3, ZFP28, HDAC10, HDAC3, RUNX2, GDF5, SSTR4, ETV7

Column: DataSheet_1.xlsx-Supplementary_file_1-Unnamed_659
Caption: R-packages limma (28) and clusterProfiler (29) respectively. The gene set libraries for GSEA ( **Supplementary File 1**)  Gene set library for GSEA  Click here for additional data file
Genes (10): BCOR, HDAC4, ELK4, TGFBR1, BMP5, TBL1X, LCE3B, GDF7, ZNF311, GFI1

Column: DataSheet_1.xlsx-Supplementary_file_1-Unnamed_660
Caption: R-packages limma (28) and clusterProfiler (29) respectively. The gene set libraries for GSEA ( **Supplementary File 1**)  Gene set library for GSEA  Click here for additional data file
Genes (10): CEBPE, AHI1, TXK, BTRC, ZXDA, ZNF831, ZNF552, UBL5, TGFBR2, GDF6

Column: DataSheet_1.xlsx-Supplementary_file_1-Unnamed_661
Caption: R-packages limma (28) and clusterProfiler (29) respectively. The gene set libraries for GSEA ( **Supplementary File 1**)  Gene set library for GSEA  Click here for additional data file
Genes (10): GDF9, IL4, ZNF551, PLAG1, TWIST2, PPP3R1, IL3, SLC11A1, SP100, LCE3C

Column: DataSheet_1.xlsx-Supplementary_file_1-Unnamed_662
Caption: R-packages limma (28) and clusterProfiler (29) respectively. The gene set libraries for GSEA ( **Supplementary File 1**)  Gene set library for GSEA  Click here for additional data file
Genes (10): TOPORS, TWIST1, GDF2, BMAL1, ZNF793, SOX18, HDAC1, LCE3A, SSTR5, IRF1

Column: DataSheet_1.xlsx-Supplementary_file_1-Unnamed_663
Caption: R-packages limma (28) and clusterProfiler (29) respectively. The gene set libraries for GSEA ( **Supplementary File 1**)  Gene set library for GSEA  Click here for additional data file
Genes (10): RNPS1, HTATSF1, ZNF792, IL2, ELOB, HDAC2, GDF7, SAP130, GALR3, ELF1

Column: DataSheet_1.xlsx-Supplementary_file_1-Unnamed_664
Caption: R-packages limma (28) and clusterProfiler (29) respectively. The gene set libraries for GSEA ( **Supplementary File 1**)  Gene set library for GSEA  Click here for additional data file
Genes (10): BMP5, NODAL, ZNHIT3, BMP4, CSF2, ZXDC, GDF6, APBB1, AGA, CEBPG

Column: DataSheet_1.xlsx-Supplementary_file_1-Unnamed_665
Caption: R-packages limma (28) and clusterProfiler (29) respectively. The gene set libraries for GSEA ( **Supplementary File 1**)  Gene set library for GSEA  Click here for additional data file
Genes (10): CRIPTO, MAGEA2, CRX, ELF2, ELOC, TRERF1, ZNF790, IRF1, GALR2, ZNF808

Column: DataSheet_1.xlsx-Supplementary_file_1-Unnamed_666
Caption: R-packages limma (28) and clusterProfiler (29) respectively. The gene set libraries for GSEA ( **Supplementary File 1**)  Gene set library for GSEA  Click here for additional data file
Genes (9): CHML, BMP3, SOX17, CSF1, SRPK2, BMP4, SIN3A, BEX3, TBL1X

Column: DataSheet_1.xlsx-Supplementary_file_1-Unnamed_667
Caption: R-packages limma (28) and clusterProfiler (29) respectively. The gene set libraries for GSEA ( **Supplementary File 1**)  Gene set library for GSEA  Click here for additional data file
Genes (10): MAGEA1, PARK7, ELF3, EZR, RAB2A, BEX2, NUP62, FES, INSL3, KAT5

Column: DataSheet_1.xlsx-Supplementary_file_1-Unnamed_668
Caption: R-packages limma (28) and clusterProfiler (29) respectively. The gene set libraries for GSEA ( **Supplementary File 1**)  Gene set library for GSEA  Click here for additional data file
Genes (10): ANP32B, MLXIP, BMP2, JAZF1, IL7, GALR1, USP6, ZNF805, AHR, CASZ1

Column: DataSheet_1.xlsx-Supplementary_file_1-Unnamed_669
Caption: R-packages limma (28) and clusterProfiler (29) respectively. The gene set libraries for GSEA ( **Supplementary File 1**)  Gene set library for GSEA  Click here for additional data file
Genes (10): MAGED1, BMP2, BTBD6, SS18L1, BTRC, TWIST1, TP53BP1, CLU, IL6, CDK5RAP2

Column: DataSheet_1.xlsx-Supplementary_file_1-Unnamed_670
Caption: R-packages limma (28) and clusterProfiler (29) respectively. The gene set libraries for GSEA ( **Supplementary File 1**)  Gene set library for GSEA  Click here for additional data file
Genes (10): ELF4, KAT8, ARL6IP1, VRK1, HNRNPLL, SS18L2, BCL11A, TNF, IL6, IER2

Column: DataSheet_1.xlsx-Supplementary_file_1-Unnamed_671
Caption: R-packages limma (28) and clusterProfiler (29) respectively. The gene set libraries for GSEA ( **Supplementary File 1**)  Gene set library for GSEA  Click here for additional data file
Genes (10): CBFA2T3, SOX4, ANP32A, FER, VRK2, TNIP2, GSC2, ZFP37, HOXC4, EBF1

Column: DataSheet_1.xlsx-Supplementary_file_1-Unnamed_672
Caption: R-packages limma (28) and clusterProfiler (29) respectively. The gene set libraries for GSEA ( **Supplementary File 1**)  Gene set library for GSEA  Click here for additional data file
Genes (10): H3C1, TMIGD3, DCUN1D3, IRF4, HMGN5, JUNB, KAT7, PARP15, HIPK2, EBF2

Column: DataSheet_1.xlsx-Supplementary_file_1-Unnamed_673
Caption: R-packages limma (28) and clusterProfiler (29) respectively. The gene set libraries for GSEA ( **Supplementary File 1**)  Gene set library for GSEA  Click here for additional data file
Genes (10): SOX2, CBFA2T2, IRF5, ILF3, IZUMO2, IL9, DACH1, RUNX1, MYBL1, IFIT2

Column: DataSheet_1.xlsx-Supplementary_file_1-Unnamed_674
Caption: R-packages limma (28) and clusterProfiler (29) respectively. The gene set libraries for GSEA ( **Supplementary File 1**)  Gene set library for GSEA  Click here for additional data file
Genes (10): DACH2, MLF1, NRBP2, TMIGD1, IFIT3, KAT5, EBF3, ELF5, IER5, ZFPM1

Column: DataSheet_1.xlsx-Supplementary_file_1-Unnamed_675
Caption: R-packages limma (28) and clusterProfiler (29) respectively. The gene set libraries for GSEA ( **Supplementary File 1**)  Gene set library for GSEA  Click here for additional data file
Genes (10): INPP5K, PPP1CA, MYBL2, SFPQ, ZNF814, MLF2, EBF4, ITGB1BP1, DDRGK1, SOX4

Column: DataSheet_1.xlsx-Supplementary_file_1-Unnamed_676
Caption: R-packages limma (28) and clusterProfiler (29) respectively. The gene set libraries for GSEA ( **Supplementary File 1**)  Gene set library for GSEA  Click here for additional data file
Genes (10): SOX9, FUBP3, CGA, TP53AIP1, CDH3, HIPK3, ZFPM2, IFNG, TNIP3, RUNX2

Column: DataSheet_1.xlsx-Supplementary_file_1-Unnamed_677
Caption: R-packages limma (28) and clusterProfiler (29) respectively. The gene set libraries for GSEA ( **Supplementary File 1**)  Gene set library for GSEA  Click here for additional data file
Genes (10): ZFP30, ALX1, IRF2, TP53BP1, SOX2, TFAM, EZR, PPP1CB, HMX1, BCL6B

Column: DataSheet_1.xlsx-Supplementary_file_1-Unnamed_678
Caption: R-packages limma (28) and clusterProfiler (29) respectively. The gene set libraries for GSEA ( **Supplementary File 1**)  Gene set library for GSEA  Click here for additional data file
Genes (9): TESC, KAT8, RBAK, IRF6, APP, TENM1, IRF3, NRBP1, ARL6IP5

Column: DataSheet_1.xlsx-Supplementary_file_1-Unnamed_679
Caption: R-packages limma (28) and clusterProfiler (29) respectively. The gene set libraries for GSEA ( **Supplementary File 1**)  Gene set library for GSEA  Click here for additional data file
Genes (10): BRMS1L, IFNK, COPS5, NFATC4, FFAR4, LAMP3, SOX8, TCERG1, VGLL1, WBP2

Column: DataSheet_1.xlsx-Supplementary_file_1-Unnamed_680
Caption: R-packages limma (28) and clusterProfiler (29) respectively. The gene set libraries for GSEA ( **Supplementary File 1**)  Gene set library for GSEA  Click here for additional data file
Genes (10): CITED1, TET3, ZNF549, LILRB1, NOD2, EAPP, SOX9, IRF8, COPS4, HDAC10

Column: DataSheet_1.xlsx-Supplementary_file_1-Unnamed_681
Caption: R-packages limma (28) and clusterProfiler (29) respectively. The gene set libraries for GSEA ( **Supplementary File 1**)  Gene set library for GSEA  Click here for additional data file
Genes (10): TCF12, RHOG, CITED2, TP53BP2, CTDNEP1, IRF6, GFI1, BMAL1, BNIPL, ZNF548

Column: DataSheet_1.xlsx-Supplementary_file_1-Unnamed_682
Caption: R-packages limma (28) and clusterProfiler (29) respectively. The gene set libraries for GSEA ( **Supplementary File 1**)  Gene set library for GSEA  Click here for additional data file
Genes (10): NFATC3, TLR2, MELK, IRF7, SOX8, ABRA, BMPR1A, ZIM2, TSHZ3, CITED4

Column: DataSheet_1.xlsx-Supplementary_file_1-Unnamed_683
Caption: R-packages limma (28) and clusterProfiler (29) respectively. The gene set libraries for GSEA ( **Supplementary File 1**)  Gene set library for GSEA  Click here for additional data file
Genes (10): TWIST2, FUBP1, COPS6, LIMD1, TET2, NHLH2, HP1BP3, ZNF789, ZMYND11, SKP2

Column: DataSheet_1.xlsx-Supplementary_file_1-Unnamed_684
Caption: R-packages limma (28) and clusterProfiler (29) respectively. The gene set libraries for GSEA ( **Supplementary File 1**)  Gene set library for GSEA  Click here for additional data file
Genes (10): GABPA, RAB38, NHLH1, PSENEN, TWIST1, CXCL8, FBP1, FUBP3, NFATC2, ZNF547

Column: DataSheet_1.xlsx-Supplementary_file_1-Unnamed_685
Caption: R-packages limma (28) and clusterProfiler (29) respectively. The gene set libraries for GSEA ( **Supplementary File 1**)  Gene set library for GSEA  Click here for additional data file
Genes (11): ADIPOQ, QRICH1, RPS3, CXCL9, MBD3L5, COPS3, TLR9, AAMDC, INSRR, OR10J5, TET1

Column: DataSheet_1.xlsx-Supplementary_file_1-Unnamed_686
Caption: R-packages limma (28) and clusterProfiler (29) respectively. The gene set libraries for GSEA ( **Supplementary File 1**)  Gene set library for GSEA  Click here for additional data file
Genes (10): CAMK4, NFATC1, TBL1X, ZNF546, CCL3L1, COPS2, NFYB, PSMD10, STRADA, MBD3L3

Column: DataSheet_1.xlsx-Supplementary_file_1-Unnamed_687
Caption: R-packages limma (28) and clusterProfiler (29) respectively. The gene set libraries for GSEA ( **Supplementary File 1**)  Gene set library for GSEA  Click here for additional data file
Genes (10): TLR6, PINX1, ZNF304, NFYC, ZNF821, ADM2, DDX3X, STRADB, STING1, MBD3L4

Column: DataSheet_1.xlsx-Supplementary_file_1-Unnamed_688
Caption: R-packages limma (28) and clusterProfiler (29) respectively. The gene set libraries for GSEA ( **Supplementary File 1**)  Gene set library for GSEA  Click here for additional data file
Genes (10): PAX6, TNIK, SLC11A1, TLR4, PROX1, CHD8, NOP2, NME3, MBD3L1, NKX6-2

Column: DataSheet_1.xlsx-Supplementary_file_1-Unnamed_689
Caption: R-packages limma (28) and clusterProfiler (29) respectively. The gene set libraries for GSEA ( **Supplementary File 1**)  Gene set library for GSEA  Click here for additional data file
Genes (10): CHD5, TLR3, THOC1, COPS8, ZNF302, NPR3, PAX3, BCL11B, LILRB1, MBD3L2

Column: DataSheet_1.xlsx-Supplementary_file_1-Unnamed_690
Caption: R-packages limma (28) and clusterProfiler (29) respectively. The gene set libraries for GSEA ( **Supplementary File 1**)  Gene set library for GSEA  Click here for additional data file
Genes (10): CHRM3, CHD5, ACVRL1, PHOX2B, HMGB1, DNMT3L, GDF2, ZNF544, PPP2CA, NME4

Column: DataSheet_1.xlsx-Supplementary_file_1-Unnamed_691
Caption: R-packages limma (28) and clusterProfiler (29) respectively. The gene set libraries for GSEA ( **Supplementary File 1**)  Gene set library for GSEA  Click here for additional data file
Genes (10): RAB1A, VAV1, CITED1, PARP9, CXCL2, ZFPM1, SOX2, PAX2, CHD4, ZNF543

Column: DataSheet_1.xlsx-Supplementary_file_1-Unnamed_692
Caption: R-packages limma (28) and clusterProfiler (29) respectively. The gene set libraries for GSEA ( **Supplementary File 1**)  Gene set library for GSEA  Click here for additional data file
Genes (10): HMGB2, NR6A1, PHOX2A, CITED2, SIM2, RAB1B, ZIM3, KAT5, VAV2, LAMC2

Column: DataSheet_1.xlsx-Supplementary_file_1-Unnamed_693
Caption: R-packages limma (28) and clusterProfiler (29) respectively. The gene set libraries for GSEA ( **Supplementary File 1**)  Gene set library for GSEA  Click here for additional data file
Genes (10): CXCL1, CHRM1, NME1, PIK3R2, ZNF2, FXR2, VGLL2, PDE2A, KAT2B, STOX1

Column: DataSheet_1.xlsx-Supplementary_file_1-Unnamed_694
Caption: R-packages limma (28) and clusterProfiler (29) respectively. The gene set libraries for GSEA ( **Supplementary File 1**)  Gene set library for GSEA  Click here for additional data file
Genes (10): ZFPM2, CHD3, RHOB, HMGB2, CSF1, ZNF300, INPP5K, FXR1, EIF5B, ZEB2

Column: DataSheet_1.xlsx-Supplementary_file_1-Unnamed_695
Caption: R-packages limma (28) and clusterProfiler (29) respectively. The gene set libraries for GSEA ( **Supplementary File 1**)  Gene set library for GSEA  Click here for additional data file
Genes (10): ESRRB, CHD2, SOX9, GPS1, CXCL3, SIM1, KAT2A, FERD3L, VAV3, NEUROD1

Column: DataSheet_1.xlsx-Supplementary_file_1-Unnamed_696
Caption: R-packages limma (28) and clusterProfiler (29) respectively. The gene set libraries for GSEA ( **Supplementary File 1**)  Gene set library for GSEA  Click here for additional data file
Genes (10): BEX1, KAT8, CXCL6, NME2, PAX8, CHD1, ESRRA, RSF1, GABPA, TNC

Column: DataSheet_1.xlsx-Supplementary_file_1-Unnamed_697
Caption: R-packages limma (28) and clusterProfiler (29) respectively. The gene set libraries for GSEA ( **Supplementary File 1**)  Gene set library for GSEA  Click here for additional data file
Genes (10): RAI1, MTF1, DPP4, PARK7, SOX7, NKAP, KRT18, ARNT2, TXK, ZNF540

Column: DataSheet_1.xlsx-Supplementary_file_1-Unnamed_698
Caption: R-packages limma (28) and clusterProfiler (29) respectively. The gene set libraries for GSEA ( **Supplementary File 1**)  Gene set library for GSEA  Click here for additional data file
Genes (10): NOG, TAL1, ZNF782, CEACAM5, GPER1, NFYA, PPP1CC, SOX8, CXCL5, CREBRF

Column: DataSheet_1.xlsx-Supplementary_file_1-Unnamed_699
Caption: R-packages limma (28) and clusterProfiler (29) respectively. The gene set libraries for GSEA ( **Supplementary File 1**)  Gene set library for GSEA  Click here for additional data file
Genes (10): RPS14, MAP2K2, WNT5A, RBBP5, ATM, MTF2, TWIST1, WNT2, SCIN, PRMT2

Column: DataSheet_1.xlsx-Supplementary_file_1-Unnamed_700
Caption: R-packages limma (28) and clusterProfiler (29) respectively. The gene set libraries for GSEA ( **Supplementary File 1**)  Gene set library for GSEA  Click here for additional data file
Genes (9): RARB, PROX1, SGK2, RBM14, SOX4, CDH2, ERBB4, ATP1B4, PATZ1

Column: DataSheet_1.xlsx-Supplementary_file_1-Unnamed_701
Caption: R-packages limma (28) and clusterProfiler (29) respectively. The gene set libraries for GSEA ( **Supplementary File 1**)  Gene set library for GSEA  Click here for additional data file
Genes (10): HELZ2, DACT1, TARBP1, GRK5, SGK3, EDN1, REL, MACROD2, TRAPPC2, PARP9

Column: DataSheet_1.xlsx-Supplementary_file_1-Unnamed_702
Caption: R-packages limma (28) and clusterProfiler (29) respectively. The gene set libraries for GSEA ( **Supplementary File 1**)  Gene set library for GSEA  Click here for additional data file
Genes (10): ERBB3, GLMN, RARA, WAC, SOX2, POU1F1, GRHL2, TSC22D4, FATE1, MACROD1

Column: DataSheet_1.xlsx-Supplementary_file_1-Unnamed_703
Caption: R-packages limma (28) and clusterProfiler (29) respectively. The gene set libraries for GSEA ( **Supplementary File 1**)  Gene set library for GSEA  Click here for additional data file
Genes (10): RBBP7, AVP, HOXD4, EED, GPER1, NFX1, KAT5, SGK1, GRHL3, MAP2K1

Column: DataSheet_1.xlsx-Supplementary_file_1-Unnamed_704
Caption: R-packages limma (28) and clusterProfiler (29) respectively. The gene set libraries for GSEA ( **Supplementary File 1**)  Gene set library for GSEA  Click here for additional data file
Genes (10): CITED1, SOX9, HMX1, MAPRE3, WDTC1, WNT1, GRHL1, DDX17, ESRRG, PHF19

Column: DataSheet_1.xlsx-Supplementary_file_1-Unnamed_705
Caption: R-packages limma (28) and clusterProfiler (29) respectively. The gene set libraries for GSEA ( **Supplementary File 1**)  Gene set library for GSEA  Click here for additional data file
Genes (9): CITED2, EIF5B, MAFB, CC2D1A, IGFBP1, TAF13, WNT2, TP53BP1, HOXD8

Column: DataSheet_1.xlsx-Supplementary_file_1-Unnamed_706
Caption: R-packages limma (28) and clusterProfiler (29) respectively. The gene set libraries for GSEA ( **Supplementary File 1**)  Gene set library for GSEA  Click here for additional data file
Genes (10): MYCN, SCRT1, CC2D1B, KAT7, PPEF1, ATP2B4, TCFL5, TOP2A, CTNNB1, RET

Column: DataSheet_1.xlsx-Supplementary_file_1-Unnamed_707
Caption: R-packages limma (28) and clusterProfiler (29) respectively. The gene set libraries for GSEA ( **Supplementary File 1**)  Gene set library for GSEA  Click here for additional data file
Genes (10): SOX8, TADA3, EPOP, TENM2, WFS1, NUPR1, POU1F1, RSF1, C1QBP, ZNF593

Column: DataSheet_1.xlsx-Supplementary_file_1-Unnamed_708
Caption: R-packages limma (28) and clusterProfiler (29) respectively. The gene set libraries for GSEA ( **Supplementary File 1**)  Gene set library for GSEA  Click here for additional data file
Genes (10): DGKQ, CITED1, TMEM132A, TCF7L2, EDN1, ANKRD1, NR1I2, BAMBI, THAP1, EPB41L4B

Column: DataSheet_1.xlsx-Supplementary_file_1-Unnamed_709
Caption: R-packages limma (28) and clusterProfiler (29) respectively. The gene set libraries for GSEA ( **Supplementary File 1**)  Gene set library for GSEA  Click here for additional data file
Genes (10): CUX2, ZNF350, TFEC, TBX19, LHX1, NOS3, FADD, CITED2, IGFBP5, BRWD1

Column: DataSheet_1.xlsx-Supplementary_file_1-Unnamed_710
Caption: R-packages limma (28) and clusterProfiler (29) respectively. The gene set libraries for GSEA ( **Supplementary File 1**)  Gene set library for GSEA  Click here for additional data file
Genes (10): MAP2K1, USF2, NUPR2, TFEB, VLDLR, ZNF536, NFYA, MAP3K20, CLEC11A, ELL

Column: DataSheet_1.xlsx-Supplementary_file_1-Unnamed_711
Caption: R-packages limma (28) and clusterProfiler (29) respectively. The gene set libraries for GSEA ( **Supplementary File 1**)  Gene set library for GSEA  Click here for additional data file
Genes (10): TGFB1, PGR, IGFBP4, MESP1, LIMD1, NEUROD1, TSLIG3A, USF1, LILRB1, MPHOSPH8

Column: DataSheet_1.xlsx-Supplementary_file_1-Unnamed_712
Caption: R-packages limma (28) and clusterProfiler (29) respectively. The gene set libraries for GSEA ( **Supplementary File 1**)  Gene set library for GSEA  Click here for additional data file
Genes (10): MAP4K2, C1QBP, GLP2R, BRWD3, NR1I3, IGFBP3, TGFB3, LIF, SOD2, RLN2

Column: DataSheet_1.xlsx-Supplementary_file_1-Unnamed_713
Caption: R-packages limma (28) and clusterProfiler (29) respectively. The gene set libraries for GSEA ( **Supplementary File 1**)  Gene set library for GSEA  Click here for additional data file
Genes (10): ZNF776, MAP4K3, NME2, WNT5A, GREM2, DYRK1B, KDM1A, SHCBP1, PRDM16, ANKRD2

Column: DataSheet_1.xlsx-Supplementary_file_1-Unnamed_714
Caption: R-packages limma (28) and clusterProfiler (29) respectively. The gene set libraries for GSEA ( **Supplementary File 1**)  Gene set library for GSEA  Click here for additional data file
Genes (10): KLHL41, ZNF534, DYRK1A, POU4F1, TAF1, MAP4K1, HIF3A, TLR2, ZNF3, ADIPOQ

Column: DataSheet_1.xlsx-Supplementary_file_1-Unnamed_715
Caption: R-packages limma (28) and clusterProfiler (29) respectively. The gene set libraries for GSEA ( **Supplementary File 1**)  Gene set library for GSEA  Click here for additional data file
Genes (10): PHKB, TOX, RHOQ, TYMS, PRMT2, TIAM1, LIN28A, PRMT6, GREM1, EPCAM

Column: DataSheet_1.xlsx-Supplementary_file_1-Unnamed_716
Caption: R-packages limma (28) and clusterProfiler (29) respectively. The gene set libraries for GSEA ( **Supplementary File 1**)  Gene set library for GSEA  Click here for additional data file
Genes (10): THOC6, HIRA, DUSP29, FUBP3, REST, DNMT1, TSHR, NOG, CSRP3, TBL1XR1

Column: DataSheet_1.xlsx-Supplementary_file_1-Unnamed_717
Caption: R-packages limma (28) and clusterProfiler (29) respectively. The gene set libraries for GSEA ( **Supplementary File 1**)  Gene set library for GSEA  Click here for additional data file
Genes (10): DUSP26, SOD2, ZNF775, BCLAF1, ERCC2, TLR9, PRMT2, ZNF7, MYCN, HCK

Column: DataSheet_1.xlsx-Supplementary_file_1-Unnamed_718
Caption: R-packages limma (28) and clusterProfiler (29) respectively. The gene set libraries for GSEA ( **Supplementary File 1**)  Gene set library for GSEA  Click here for additional data file
Genes (10): TEAD1, BAMBI, ZNF8, FGR, PARP1, ERCC3, CAMK1, ZNF532, DUSP22, RSL1D1

Column: DataSheet_1.xlsx-Supplementary_file_1-Unnamed_719
Caption: R-packages limma (28) and clusterProfiler (29) respectively. The gene set libraries for GSEA ( **Supplementary File 1**)  Gene set library for GSEA  Click here for additional data file
Genes (9): TBX10, ZNF773, PTHLH, TLR4, HOXA11, DMRT1, ERG, TEAD2, HFE

Column: DataSheet_1.xlsx-Supplementary_file_1-Unnamed_720
Caption: R-packages limma (28) and clusterProfiler (29) respectively. The gene set libraries for GSEA ( **Supplementary File 1**)  Gene set library for GSEA  Click here for additional data file
Genes (10): ZAP70, AVP, CRY2, GPBP1L1, PROX1, TLR3, TEAD3, PGP, RHOXF2B, MYOM1

Column: DataSheet_1.xlsx-Supplementary_file_1-Unnamed_721
Caption: R-packages limma (28) and clusterProfiler (29) respectively. The gene set libraries for GSEA ( **Supplementary File 1**)  Gene set library for GSEA  Click here for additional data file
Genes (10): MAP3K11, HOXA11, TEAD4, GHRL, GREM1, ACVRL1, TAF9, ZNF530, PROX2, BPTF

Column: DataSheet_1.xlsx-Supplementary_file_1-Unnamed_722
Caption: R-packages limma (28) and clusterProfiler (29) respectively. The gene set libraries for GSEA ( **Supplementary File 1**)  Gene set library for GSEA  Click here for additional data file
Genes (10): VGLL1, CCDC22, ZNF772, WWOX, CRY1, CD40LG, WNT3A, LTBR, PARP9, POLR1F

Column: DataSheet_1.xlsx-Supplementary_file_1-Unnamed_723
Caption: R-packages limma (28) and clusterProfiler (29) respectively. The gene set libraries for GSEA ( **Supplementary File 1**)  Gene set library for GSEA  Click here for additional data file
Genes (10): TAF7, NOTCH1, PPEF2, SMAD3, CITED2, NONO, BRD4, HIP1, NR6A1, REST

Column: DataSheet_1.xlsx-Supplementary_file_1-Unnamed_724
Caption: R-packages limma (28) and clusterProfiler (29) respectively. The gene set libraries for GSEA ( **Supplementary File 1**)  Gene set library for GSEA  Click here for additional data file
Genes (10): CDK5R1, NOTCH2, ANKRD49, RAB5A, TRIB3, ADGRB1, FAF1, CITED4, BPTF, MYF5

Column: DataSheet_1.xlsx-Supplementary_file_1-Unnamed_725
Caption: R-packages limma (28) and clusterProfiler (29) respectively. The gene set libraries for GSEA ( **Supplementary File 1**)  Gene set library for GSEA  Click here for additional data file
Genes (10): TBC1D8, PHPT1, NEUROG3, CALCOCO1, MYF6, SMAD2, PRL, TAF4, CTNNB1, CDKN2B
